Paper: PMC13715296
Source: Rummagene, which extracts columns of genes from supplementary tables. Genes are given as human symbols even where the study used another organism, and not in the table's order.

Column: 12902_2026_2445_MOESM2_ESM.csv--id
Genes (1219): AHCYL2, ENTPD6, IARS1, CYP24A1, ALDH4A1, GLRX, GPAT2, DHRS3, TPO, CYP3A4, XDH, ADH1A, CYP51A1, PTGR2, SRD5A1, GHITM, GGT5, PITPNM2, OGDH, B4GALNT1, ACAA2, CIDEA, SYNJ1, IDH1, PI4KA, ARHGAP11A, PPARGC1A, ZBTB5, ARSG, ACHE, ABHD3, DECR2, MTHFR, ACOT9, SPHK2, ATP5ME, FARSB, NCOA1, PRXL2B, ASNS, MYBBP1A, MED14, MT-ATP8, IDO1, PHOSPHO1, CBS, LHB, PTPN13, ACAD11, OSBPL3, MAS1L, PIK3CA, SDHB, RARS1, MT-CO3, FABP4, APRT, DHCR7, SAC3D1, PITPNM3, ATP5MG, PLA2G4E, CERS6, STARD10, SDS, CS, ILF3, MOGAT1, ABHD4, ACOT11, CERT1, LPIN1, CIDEC, ECI1, CERS5, ARSH, ARSI, LIPC, LPCAT2, ALDH7A1, FITM2, ECHS1, SLC25A17, PLGRKT, PLEKHA4, PNPLA7, DPYD, PLK4, NDUFB3, IDI1, MPST, FAAH, HSD3B2, TIPE2, AWAT1, DGKI, ADA, ADSL, GFUS, TXN, FITM1, SLC44A2, CYP2E1, CYP11B2, HDAC3, TECRL, ATP5MF, DDX21, PRPS2, STARD4, HEXB, MED16, SPTSSA, DPEP2, ACAA1, OLAH, HSD3B1, MT-CO1, DHFR, PLD2, MID1IP1, POLG, HADHB, TBL1X, PLEKHA8, FABP6, MED13, PIP5K1A, ACACA, COX17, SLC25A6, SUMO2, RAB14, ALDH9A1, DHODH, TRIB3, HSD11B2, MED29, GPX2, AUH, CERS2, CERS3, ALOX5, PLA2G2D, PIK3CB, DGKQ, PPAT, PC, VARS1, SLC25A14, NDUFC2-KCTD14, ACADL, FABP5, ACOT7, CYP8B1, PUDP, CCNC, UQCR10, SAXO6, NDUFV2, SYNJ2, PLIN1, PRKACA, MECR, CRAT, IDH2, ARSL, TIAM2, ALOX5AP, MIGA2, UMPS, GPAM, LPIN2, MED19, NR1H4, MTHFD1L, THEM5, PLA2G4D, SHMT2, MSMO1, GRHL1, PITPNB, HMGCR, DMGDH, DECR1, COX7A2, NT5C2, OSBP, SGPL1, CPT1C, PLB1, MOGAT2, CCNB1, STEAP4, DEGS1, ATIC, MT-ND1, PCK1, GLUD1, SDHC, SLCO1B3, MTRR, AGMO, MARS2, MBOAT1, PPP1CA, ADK, PCYT2, NDUFB4, INPP5K, IER3, SMS, SREBF1, ASPH, RXRB, COX6C, CSNK2A1, SUCLG1, FDFT1, UQCRHL, CDS1, LCLAT1, GDA, ACOT13, HACD4, BCAT1, AWAT2, ACSM6, ASAH1, PLA2R1, ODC1, PLA2G15, MED23, DLST, GPAT3, CYP11A1, NDUFB5, TKFC, SPTLC3, CDK19, PCTP, GLB1, BID, CHD9, COXFA4L3, MTMR8, PNP, CGA, COX7A1, GPS2, NEU3, MED6, GGT1, MBTPS1, ESYT1, STARD3, ATP5F1A, PLAAT2, OSBPL6, LPGAT1, GLYCTK, HIBADH, NDUFV1, MTMR10, NR1D1, CYP7B1, TGS1, PDHA1, PTDSS2, DBI, COX15, MGLL, MED13L, CHCHD2, NCAPD2, ELOVL7, AHRR, CYP2U1, SDHAF2, PLEKHA6, DGUOK, MDH2, PARK7, PLAAT3, SLC25A18, ACADS, CSNK2B, PIKFYVE, SLC27A5, NDUFAF1, PLA2G2A, RRM1, TSPOAP1, GUK1, ATP5MC1, MAOA, HDC, MDH1, NDUFS7, MED15, MED1, FABP12, ARG1, GMPS, DPEP1, PLD3, FDX1, GM2A, METAP1, ATP5IF1, SLC27A3, SAMHD1, UQCRFS1, ACAD10, COA6, ATP5F1B, MMAA, MBTPS2, UPP1, ETFB, CYP2D6, MTMR7, UTP18, GC, LBR, CHDH, ARNT2, ALAS1, ACBD6, BMAL1, SPEF2, SERPINA6, MED24, SEC23A, LTC4S, INSIG1, NFYA, ORMDL2, DDC, CHKA, NFYC, GALC, AMACR, CBR1, MED4, GPD1L, CYP4A11, GART, CTH, PLA2G12B, APOA1, AOC3, NT5C, PPT1, DGKG, INSIG2, GCDH, NME2, PRPS1, INPP4B, NDUFA7, COX4I2, ENTPD3, CDC45, CARM1, PLA2G5, GK2, TK2, NCOR2, SPTSSB, NSDHL, FHL2, MFSD2A, TNFRSF21, NT5C3A, NME1, MTMR6, NUDT18, COX7A2L, NDUFS6, RGL1, GMPR, PLPP2, CYP17A1, PNPLA5, POMC, COX6B1, RAB6B, ANKRD1, PIK3R2, GMPR2, NDUFA9, CYP4F8, PPARD, PPP1CB, AMT, ME2, NDUFA5, SEC24D, ELOVL3, FAH, HAO2, CPT1B, PLA2G2F, DCK, EP300, CHPT1, DPEP3, PRKAA2, ARNT, SURF1, HEXA, UGT8, GLS, PNLIPRP2, GPT2, GLUL, UCP2, PKM, AK2, TPTE, VDR, PPARGC1B, MAT2B, ACSS1, ACBD7, FABP7, MED7, MED26, PDK4, COXFA4L2, IMPDH2, AGK, BHMT, MCCC1, SMPD4, AGPAT4, ETFRF1, NQO2, OAT, SLC44A4, SCD, PCCA, PTDSS1, ACOX3, ABCC1, DGAT1, CYP1A2, OSBPL10, PIK3R3, PPARG, AOX1, MT-CO2, BYSL, MTMR1, CYCS, RXRA, IDI2, ALOX12, TPH1, FTCD, LPCAT3, CYP27A1, SIN3A, ETFA, ACOT12, NUP88, PI4K2A, AKR1C3, SLC25A13, SUMF1, SGPP2, HADH, TYMP, CH25H, MT-ND5, ENTPD1, NDUFB10, ACOXL, CYC1, ARSK, MED21, DGKD, DCTD, NCOA6, ACADSB, ELOVL4, AGPAT1, PTGS1, COX7B2, THRAP3, HLCS, COXFA4, GDE1, ESYT2, HMGCL, SP1, IMPDH1, SRD5A2, PRPF38A, ADH1B, AKR7A3, SLC25A22, PIK3R1, ALDH3A2, CYP39A1, ACSBG2, SLC25A5, NCOA2, AOC2, ACSL1, POLG2, COX8A, MOGAT3, ME1, ACER3, LOXL2, HSD17B7, ADH7, MED17, ABCB4, LPL, PLAAT4, PIK3C2B, HPRT1, ALDH2, PRKD3, SCP2, MT-ND4, CHKB, PIK3C2G, NDUFAF2, UQCC3, GPCPD1, MT-ATP6, NDUFA6, PPP1CC, PTGES2, CYP1B1, ALOX15B, IDH3A, PIK3C2A, CENPF, NDUFB2, CYB5B, MORC2, INPP4A, PLD4, ARSJ, PLA2G3, PIP4K2A, NDUFA10, NDUFS3, MLYCD, TK1, MTMR12, CERK, DHRS7B, NDUFB11, ATP5PF, ACSL6, CYP2J2, ABCD1, CTPS2, COX7C, CYP46A1, JMJD7-PLA2G4B, ALDH1L1, SEC24B, MIGA1, PECR, ATP5MC2, G0S2, SCAP, UQCRH, FADS1, MBOAT7, PIP4K2B, ELOVL6, OXCT1, TH, PLPP6, ACSS3, NDUFB7, ADH1C, ACSF2, HSD17B8, GBA1, SREBF2, ACAT2, DGKH, CPT2, PLD6, HAL, SCO1, INPPL1, ADH6, NR1H2, ACLY, PSAP, PRKAB2, SLC44A5, ALPI, NDUFA3, GK, HDAC2, AKR1A1, ADPRM, UQCRQ, NDUFB9, ACER2, CYBB, NDUFB8, UQCRC1, STARD7, SRM, RAB4A, LTA4H, AKR1B1, PLEKHA2, ALDH18A1, ELOVL5, HSD11B1, ATP5PO, UQCRB, ACSM3, DEGS2, GNPAT, PYCR1, POLB, MTF1, PLA1A, HPGD, AK9, NUDT1, AHR, PNPLA6, ARSF, OAZ1, NT5E, CYP4F2, RRM2B, MTHFS, GLDC, OXCT2, GAD2, IDH3G, SLC25A12, ELOVL1, HSD17B2, MTMR9, PEX11A, LHPP, LIPI, CPNE3, PLA2G4F, PIK3R6, ADH4, RAN, ACOT4, MED11, DGKZ, PPARA, CYP2R1, BCHE, WARS1, NDUFS8, GSR, TSPO, PHYH, OSBPL8, ETFDH, CYBA, ETNPPL, CYB5A, VAPA, CPNE6, MT-ND4L, PLA2G2E, SMPD1, NRF1, APOA2, MAPKAPK2, CDK1, INPP5D, PIK3R4, ENTPD7, KCNN4, CRLS1, CYP21A2, COX8C, PIK3CG, TPTE2, ORMDL3, ATP5F1E, SUMF2, ACOT1, TBXAS1, COX5A, ZIC2, ACER1, SACM1L, SLC25A37, ARF1, CYP27B1, PNMT, NDUFS1, GSS, SMPD3, GCLM, CYP4B1, IFRD2, AGXT2, CD36, AHCY, CEPT1, SUCLA2, SDHA, MED8, HSD17B4, OCRL, FADS2, B3GALNT1, PPT2, FASN, PNLIP, EHHADH, CPS1, LGMN, MTM1, NFYB, UCK2, SLC44A1, MCEE, AMPD1, AMPD3, SGMS2, MED25, OSBPL1A, NDUFS4, FAHD1, PCCB, TIPE1, COX10, UCP1, BDH1, PTGR1, ACOT2, NDUFS5, ESRRA, SLC22A5, FOLH1, TYMS, ENTPD4, MT-ND6, GOT1, FAR1, LIPE, CABYR, ADH5, NDUFAB1, TECR, CUBN, PIP5K1B, ARSD, PLA2G12A, PTGS2, OSBPL2, ACP6, NEU1, HADHA, LARS2, NUDT19, NUDT5, MED28, NME4, SAT1, MTFMT, FABP9, SLC27A2, HACD2, DGKE, CDA, ATP5PB, SUCLG2, ECI2, CYP2C8, MAOB, AKR7A2, INPP5F, SNRPA, GSTM4, ACACB, PLIN2, DDHD1, UCK1, GBA2, PPM1L, PINK1, COX11, SLC10A2, TBL1XR1, DHCR24, MED20, ACSL3, PGS1, CAV1, NDUFV3, CDK8, EBP, CYP4F11, CYP4A22, COX5B, NCF1, SLC25A20, AKR1C1, UPB1, STARD3NL, MTHFD2, KPNB1, CPTP, CLOCK, DTYMK, UCKL1, DNPH1, PTEN, BDH2, PRKACB, TCN2, FIG4, SEC24A, GMNN, MT-CYB, RRM2, CERS4, PRKD1, MAPDA, ACO1, GOT2, DNMT3B, NCOR1, PTPMT1, ATP5F1C, PADI3, PIAS4, STAR, ACBD5, UGCG, CDIPT, CYP2C19, AGPAT3, MT-ND2, AFG1L, P4HA2, NUDT9, MED27, AK6, PON1, ARG2, E2F1, FH, STARD5, ENTPD8, SPHK1, CIAPIN1, MTMR14, RORA, HSD17B11, CEL, NDUFC2, HSD17B13, GDPD5, LYPLA2, MED30, FDXR, GPX4, MCAT, DHDH, ACOT8, ORMDL1, PIK3R5, PNPLA3, GPAT4, BAAT, HMGCLL1, ABHD5, EPHX2, CDS2, LPCAT4, AK7, NT5C1A, NDUFA13, HNMT, PEMT, CBR4, LIPG, CERS1, PAICS, ADSS1, PLEKHA3, MMUT, MED22, SQLE, FA2H, PLEKHA1, UQCR11, LDHA, NDUFC1, SLC27A1, HIBCH, DNMT1, HSD17B3, ELOVL2, COX6A2, AK1, MAT1A, PFAS, ARF3, IDH3B, NPAS2, DPYS, CYP7A1, SMPD2, NNT, ORC1, AGPAT5, GLTP, NUDT15, PHGDH, NUP205, GLB1L, DGKA, POLA1, PLA2G1B, ALDH1A1, NDUFS2, UPP2, ALDH3B2, MRTO4, SCD5, SPTLC2, AK8, NDUFA12, CYP2C9, PI4K2B, HSD17B6, AKR1C4, LRP2, PLPP3, ALOX12B, TM7SF2, ETNK2, KDSR, ALDH1B1, INPP5E, CYP4F3, OTC, DGAT2, NUP50, PIP5K1C, RAB5A, TAT, VAPB, FABP2, NR1H3, SLC30A10, CPNE7, HACD3, PLA2G2C, THEM4, PLIN3, MED31, MED18, HTD2, NUDT7, GPD1, DBH, VAC14, PLA2G4C, HSD17B1, THRSP, SGMS1, APOA5, AMPD2, NEU2, SLCO1A2, PMVK, TNFAIP8, NDUFA1, ADSS2, RDH16, ACAT1, SLC25A4, HELZ2, NME3, MED10, ACOX2, HMGCS2, NEU4, ENPP6, PNPLA4, GLIPR1, PTGES, SEMA4B, PTGDS, SLC10A1, PLA2G4A, HSD3B7, NT5C1B, TXNRD1, DLD, ETNK1, LPCAT1, BMX, OSBPL5, NDUFA11, LPIN3, TDO2, PON3, NCOA3, DONSON, PITPNM1, COQ9, ACO2, ACSF3, PNLIPRP1, SRD5A3, SBF2, CSNK2A2, PIK3CD, CSNK1G2, SLCO1B1, GLA, ATP5F1D, DGAT2L6, AKR1C2, SLC25A1, GPD2, ISCU, SPTLC1, PRKAG2, ARSA, ZNF706, PON2, MTMR4, UGT1A9, DUT, GDPD1, ACADVL, PIP4P1, CYP19A1, ANKEF1, PLA2G6, SBF1, SGPP1, MED12, COX7B, PLAAT5, MVK, ABCC3, CROT, CD70, GK3, PLD1, LCAT, DMAC2L, GGPS1, GPX1, SEC24C, MED9, INPP5J, SNCA, CHAT, CMPK1, ACSBG1, ACOT6, AACS, MBOAT2, UQCRC2, SULT2A1, AGPS, ANGPTL4, NOX4, GDPD3, NCF2, HACD1, PDHX, DGKB, MT-ND3, ACADM, UCP3, PLAAT1, MTMR2, SCO2, POLD1, ATP5PD, FDPS, ACSL4, PRKD2, ALOX15, NT5M, IMMP2L, PIP4K2C, CAD, ARSB, PLA2G4B, PNPLA2, AIFM2, STARD6, ACBD4, SMARCD3, ASAH2, DNAJC15, HPGDS, NDUFA8, NDUFA2, SDHD, AK5, DDHD2, AGPAT2, ABCA1, PISD, COX4I1, PCYT1B, EPRS1, WDR93, HMGCS1, MTMR3, STS, HSD17B12, AKR1B15, FABP1, NDUFB1, CPNE1, GAD1, ENTPD5, MTR, ALB, ZNF490, PLPP1, MTHFD1, SLC25A27, ATP5MC3, CTPS1, HAAO, SAMD8, AK4, NUDT13, LIPF, CYP4F22, PTGES3, ACSL5, CREBBP, HILPDA, CYB561, GLRX2, CYP11B1, CTSA, PLA2G10, FAAH2, G6PC2, LYPLA1, CPT1A, FAM120B, PRKACG, PTGIS, ME3, MVD, SLC44A3, FDX2, ASS1, SRPK1, ALG3, NUP155, NDUFB6, RUFY1, COX6A1, AKR1D1, OSBPL9, MDC1, OSBPL7, ALMS1, PNPLA8, ENPP7, PCYT1A, ACOX1, FAR2, FABP3, PIK3C3, SIN3B, AGT, SC5D, DCTPP1, PI4KB, ARV1, PLBD1, LSS, UBE2I, CYP1A1, TIPE3, ENTPD2, PLEKHA5, NUDT16, ESYT3, ALOXE3, ALDH3B1, SELENOI, ABCB11, GPSM2, SPNS2, LIPH, SAR1B, TMEM86B, DNMT3A, ITPA, QDPR, HSD17B14, SHMT1, HACL1
